Paper: PMC11210219
Gene lists read by software from the paper's tables and supplementary files (Rummagene). Names were converted to human gene symbols, whatever the organism studied; row order is not kept.

Column: aging-16-205899-s002.docx-0-Gene
Genes (133): ABR ALDH3A1 ANKMY1 ANKRD42 ARMH1 ATP9B BICDL2 C14orf93 C9orf152 CAPSL CCDC188 CCDC33 CCDC74B CCDC92 CDC25B CDKN1A CENPA CFAP144 CFAP263 CFAP299 CFAP43 CFAP73 CHMP1A CHST6 CIBAR2 CIMIP2B CIRBP CNGA4 CUEDC1 DCDC1 DNAH3 DNAH9 DNAI3 DNALI1 DRC12 DRC5 DZIP1L EFCAB6 EFHC1 ELAPOR1 ENKD1 ENTPD3 EYA2 EYA4 FAM174A FAM81A FANK1 FBP1 GPR19 HES5 HHATL HSDL2 HSPA1L IDNK IFT140 IL20RA IQCE KATNB1 KCNRG KLHDC9 KNCN KRT40 LOC102723475 LRGUK LRRC26 LRRC56 MARCHF10 MINDY4 MLPH MOB3A MUC13 NEK10 ODF2 P2RX4 PEMT PIERCE2 PIH1D2 PLA2G10 PLAG1 POLQ PPOX PRMT7 PTCH2 RAB19 RBM24 RNF135 RNF183 RSPH10B2 RSPH14 RUMY4 RUNDC1 SCGB2A2 SCGB3A1 SERINC2 SLC47A2 SORBS2 SPA17 SPATA18 SPATS1 SPPL2B STIM1 STPG1 STX18 TBC1D8 TEKT1 TEKT2 TGM3 TMED6 TMEM231 TMEM232 TMEM41A TNFSF13 TOGARAM2 TOR2A TPPP3 TPX2 TRAF3IP2 TREH TRIM55 TTC12 TTC21A TTC29 TTK TTLL1 TTLL10 TTLL9 WDR90 WFDC6 XG ZFHX2 ZFYVE28 ZMYND10 ZNF213

Column: aging-16-205899-s002.docx-0-Unnamed_1
Genes (133): AGBL2 ANKFN1 ANKUB1 ARHGAP29 ATP2C2 B4GALNT3 B9D1 BBS4 C16orf46 C2CD2L C4BPB CABCOCO1 CAPN6 CATSPERD CCDC125 CCDC157 CCDC170 CCDC60 CCNE1 CDK20 CFAP100 CFAP74 CIB1 CIMAP1B COBL CPNE2 CRYL1 CTNNBIP1 DECR2 DGLUCY DNAAF3 DNAI1 DNAI2 DNAJB13 DNAJC22 DNAJC4 DNAL1 DRC2 EFCAB10 ENKUR EPPIN ERICH3 ERMN FBXL8 FBXO15 FBXO31 FRMPD2 FUCA1 G6PC3 GADD45G GAS2L2 GIPR GLYATL2 GPR135 GRIN1 GSTK1 HHAT IFT43 IFT56 IFT88 IQCH IRF6 JHY KIAA0825 KIF2C KIF6 KLLN LMNTD1 LRRC18 LRRC49 LRRC63 LRTOMT LYRM9 MAP6 MCF2L MOK MSX1 MTHFSD MYO5C NANS NEIL1 NICN1 NME5 NT5E NTN1 NXNL2 PACRG PCYT1B PEX11G PGBDF PIERCE1 PIGR PLA2G2C PLEKHG7 PRKAB1 PRR29 RAB11B RBKS RIBC1 RPGRIP1L SAMD15 SAT1 SAXO2 SCAMP4 SCNN1B SLC25A35 SLC27A1 SLC37A1 SLC5A1 SMIM31 SPACA9 SPATA17 SPATA33 SPATA6 SPDEF SPEF1 STAP2 STMND1 SYTL1 TBC1D30 TCTN2 TFF3 TIGD4 TMEM9 TP53AIP1 TSKU TSPAN11 TTC8 VPS39 WWP2 ZMYND12 ZNF474 ZNF837

Column: aging-16-205899-s002.docx-0-Unnamed_2
Genes (134): ACAD10 ADAT3 ADGB ADH6 AK7 AK8 AK9 ALG2 AMPD3 ANAPC2 ANG ANKDD1B APOBEC4 ARHGEF38 ARMC3 ATAD2 AURKA B4GALT1 BAIAP3 BBOF1 BEST4 C4BPA C5AR2 C6orf118 C7orf57 CBY1 CCDC187 CCDC191 CCDC57 CCNO CEP126 CFAP119 CFAP157 CFAP161 CFAP206 CFAP221 CFAP46 CFAP69 CFAP70 CFAP77 CGNL1 CIMIP1 CIMIP2C COQ9 CPXCR1 CSTPP1 CYB5R1 DCAKD DCDC2B DENND6B DNAAF4 DNAH7 DNAI4 DNAL4 DPCD DRC3 DRC4 DYNLT1 ELP3 ENDOG ENTPD2 EPPIN-WFDC6 ERGIC1 ERICH2 ESR1 EXD3 FAM13C FAM221B FBXW4 FDXR FOXN4 GLB1L GTF2F1 HMGCL IFT172 KIF19 LCA5L LIAT1 LMX1A LNX1 LRP2BP LRRC10B LRRC27 LRRC36 LRRC73 LRWD1 LY6G5C MAK MANSC1 MAP3K19 MARCHF2 MCIDAS MED11 MKS1 MS4A8 NFIC NXF3 ODAD2 ODAD3 P4HTM PAM PCSK4 PIGQ PLEKHS1 PLIN3 PODXL PPP1R42 PZP RAET1E RANBP10 ROPN1L RPH3AL RSPH1 SCNN1G SGSM3 SLC40A1 SPG7 SPMIP6 SRD5A3 ST6GALNAC2 TEX264 TMC4 TMEM114 TMEM220 TMX4 TRADD UBXN11 USP43 VWA5B2 WDR31 ZNF282 ZNF487 ZNF497 ZNF516

Column: aging-16-205899-s002.docx-0-Unnamed_3
Genes (128): ADAMTS8 ADGRG3 AGR3 AKAP14 ANKRD66 ANO1 ARFIP2 ARMC2 ARSD AZU1 BBS12 BBS5 BMPR1B BTBD2 BTG4 C11orf52 C21orf58 C22orf15 CALML4 CARD10 CCDC17 CCDC30 CDC20B CDHR3 CEL CFAP107 CFAP210 CFAP52 CFAP57 CFAP61 CFAP65 CFAP90 CHCHD7 CIMIP5 CROCC DMBT1 DNAH10 DNAI7 DNMBP DRC1 DRC9 ECT2L EEF2 EFCAB12 EFHB FAM149A FAM170A FAM216B FOXJ1 GFOD2 GNA14 GOLM1 GORASP1 GRIN3B HERC5 HMGXB3 HNF1A IHH ILDR1 ITPRID1 KATNIP KCNK6 KDM4B KIF9 KNDC1 LENG9 LMF1 LRRC46 LRRC74B MAP1A MAP3K15 MORN1 MORN3 MRAP2 MTSS2 NEK11 NHLRC4 NPDC1 NRTN NUDT18 NUP62CL ODAD1 OSCP1 PBLD PKIG PLEKHH1 PLG PNPLA7 PPP1R36 RAB36 RALGDS REPIN1 SAXO4 SELENOO SERPINA4 SLC23A1 SLC38A10 SLC47A1 SMPD2 SNX10 SPAG8 SPEF2 STK11 STK33 TCTN1 TEKT4 TIPE1 TKFC TMC3 TMC5 TMEM101 TMEM254 TMPRSS2 TRAPPC12 TRIM68 TSNAXIP1 TTC16 TTC38 TTLL11 UBXN6 VMAC WDR49 WDR54 WFS1 ZC2HC1C ZNF446 ZNF688 ZSWIM7

Column: aging-16-205899-s002.docx-0-Unnamed_4
Genes (132): ABHD17A ACSM1 AKNA ALAD ANAPC4 ANKK1 ARF1 ASRGL1 B9D2 BORCS6 C11orf97 C1QTNF8 C6 CAPS CC2D2A CCDC150 CCDC160 CD164L2 CFAP184 CFAP276 CFAP45 CFAP53 CNDP2 COL28A1 COMT CRELD2 CUBN CYB5D2 DACT2 DHRS7B DNAAF11 DNAAF6 DNAH6 DRC10 DTHD1 DUOX1 DYNC2I2 DYNLRB2 DYNLT4 FAAH FAM174B FAM181B FBXO36 FBXW9 FCSK FHAD1 FHIP2B FOXA2 GCNT3 GET1 GHDC GPR108 GREB1 GSTA3 HGD HID1 IFT122 IFT46 IGF2BP1 IL5RA IQUB KCNE1 KPNA7 L1CAM LRRC71 MAGI1 MAPRE3 MB MDH1B MDM2 MID1IP1 MORN2 MORN5 MUC5B NDC80 NDRG2 NEK5 NLRX1 NME9 NPHP1 NWD1 OMG OVGP1 PALMD PAPSS1 PAX9 PDLIM1 PHF7 PIK3R1 PLPP2 PLPPR3 POU2AF3 PRM2 PTCH1 PTPN3 RABL2B RARA RFX2 RFX3 RILPL2 RSPH3 SDR42E2 SLC22A5 SLC44A4 SLC52A1 SMDT1 SMIM14 SMPD3 SPRYD3 STAR STOML3 TJP3 TLE5 TMEM107 TMEM175 TMEM190 TMEM212 TMEM63A TRIM3 TTLL13 TUBA4B TUBB4B UFC1 VWA3A WBP1L WDR38 WDR93 WHRN ZBTB7A ZER1 ZNF396 ZSWIM5

Column: aging-16-205899-s002.docx-0-Unnamed_5
Genes (127): A4GALT ABHD6 ACY3 ANKRD54 ARHGAP26 ARSA BBS2 BMP15 BRD3OS C10orf95 C11orf16 C6orf52 CABIN1 CATIP CCDC13 CCDC40 CCDC74A CCDC78 CDHR4 CERKL CFAP141 CFAP251 CFAP300 CFAP58 CFAP96 CFAP99 CHADL CIMAP3 CIMIP6 CLXN COG7 COQ4 CRAT CREB3L1 CREB3L4 CROCC2 CRY2 CYB561 DCST2 DIS3L2 DLEC1 DNAAF1 DNAAF8 DNAH11 DNAH12 DNAH5 DNAJA4 DRC7 DRC8 DUSP18 DYDC1 DYNC2I1 DZIP3 EIF2D ENO4 ENTREP1 ERLN FAM229B FAM47E FAM81B FICD FN3K GLRB GLYATL1 GMPPB GNB5 HDHD3 HMG20B IDUA IFT22 IQCK LDLRAD1 LRRC23 LRRC43 MIER2 MPC1L MPST MROH9 MYB MYCBPAP MYL12BP2 MYLK3 MZF1 NADSYN1 ODAD4 PDCD5 PFDN4 PGR PITPNA PMM1 PPIL6 PTPA RIBC2 RIIAD1 RRAD RSPH4A SCGB1D2 SCGB2A1 SEC16A SERPINA11 SERPINA6 SHISA6 SHISA8 SIDT1 SLC22A4 SLC43A1 SNTN SPRY3 SRARP SRD5A2 ST6GALNAC1 TEKT3 TEX9 TMEM132A TMEM210 TMEM53 TOM1 TP73 TRPM4 TRPV4 TTC23L UBE2C UBXN10 VWA3B ZBBX ZG16B ZNF19
